Paper: PMC10352683
Source: Rummagene, which extracts columns of genes from supplementary tables. Genes are given as human symbols even where the study used another organism, and not in the table's order.

Column: frai-06-1060879.pdf-10-Unnamed_1
Genes (6): EGFR, MYC, PIK3CA, RB1, TP53, TP73
